Paper: PMC9203278 (part 5 of 5)
Gene lists read by software from the paper's tables and supplementary files (Rummagene). Names were converted to human gene symbols, whatever the organism studied; row order is not kept.

Column: 41556_2022_932_MOESM7_ESM.xlsx-Naïve_called_within_-_10kb_TS-Genes_TSS_within_10kb_of_Naïve_noUNC_peaks_pre-DESEQ2
Genes (2299): IRF4, FAM167A, CLDN2, FCRL3, PROKR2, SNTB1, TGIF2, CYP4A22, SST, LRRC55, LRRC71, AMER2, XKR7, CLCA2, RORB, CABP1, MPHOSPH6, RASL10B, ALCAM, RNF182, CD40LG, HOXD3, DAOA, ASIC1, GRXCR2, CYP4X1, MAPRE2, SKAP2, SELE, SCUBE3, BBS5, CSF1R, EMILIN3, TTC29, CERS6, INSL6, CAPN14, DISP2, HSD11B1, CRCT1, ABCG5, GPC6, COL15A1, LRP2, CHD7, HS3ST3B1, RUFY4, GPR62, TFAP2B, HTR1E, KCNA3, ADAMTS2, PAG1, WNT7B, EPHA5, CHST1, NRG3, GRIA4, FOXN4, PPARG, UNC13C, SYT10, ABHD14A-ACY1, FOSL2, SFRP1, RASGRP1, PRSS58, ITGA11, EXT1, PAGE4, KCNH5, OSR2, OR10J1, LRRC7, C14orf39, NKAIN3, PROK2, AFAP1L1, EGR4, POU4F2, RHOBTB1, TAGLN3, GRIK2, SLCO3A1, OR2D2, NRCAM, PAX2, DUOXA2, FZD7, DSC3, GPRC5A, MEF2C, NPNT, AMOT, DEFB132, IGFBP1, CLDN1, EN2, FCRL6, OSBPL6, SIX3, CCDC14, RUNX3, CD247, PAH, IL22, EPHA4, IL1RAPL1, OTX2, AMOTL2, VBP1, OR6F1, KLF14, MSL2, GPC5, SYT12, PRKCE, LONRF3, PPP2R2C, HS6ST3, PPM1L, RBM46, PCDHB5, LAMB1, BCL2L11, TBX21, OR11A1, CDC14B, GABRB2, LOC112268354, KCNV1, HEYL, PDK4, SPINT4, BCL2L14, GLRA1, SATB2, CD1A, ERBB4, KRT9, KCNA4, GAD1, LHX1, SPMIP7, ADAMTS20, SLC16A2, GLDN, BTC, CRHR2, ATP6V1C2, ALOXE3, ABCC9, ST14, FCAMR, NFASC, TOX3, RBM20, C7, DTHD1, GDF10, RASGRF1, CPSF4L, OSR1, RASGEF1B, SYT2, SMPX, ECEL1, SLC26A5, ATP2C2, CNKSR3, MRPL3, FRMPD1, NRK, TMEM35A, BEAN1, S100A6, SERGEF, SYNPR, CXCL3, ITPRIPL1, DPYSL2, NXPH1, ADM, RFX6, LEPR, CYTH1, SORCS3, HTR1F, MXI1, SNX31, CTSG, RGMA, SCD5, SPOCK1, RCSD1, IGDCC3, SP100, GAB3, OAF, INSM2, GRIN3A, TRERF1, ADAM12, CCNA1, IFNL2, DLC1, ST8SIA2, RBM28, MPPED1, ACADL, ZCCHC24, SOX3, EPHA8, CRHR1, ITGA2, ITGB7, PCDHGA11, RRAGD, GPRIN2, KCNS3, SCIN, PCYT1B, OR10T2, CACNA1A, CTNND2, EMCN, ESM1, TUBA4A, BARHL1, RAET1G, CCDC184, MYH1, LOC728743, VGLL1, MAB21L1, RYR2, NPBWR1, ECE1, PYDC5, LAMP5, MMP28, FOXS1, PAPPA, CAMK1G, CR2, STK32B, WNT1, COL24A1, DRGX, RNF157, ABCC3, SHISA2, ADRA2A, SYT13, TNFSF11, ARL14EP, JAM2, FGF20, HR, ZIM2, NTNG1, BSND, PDYN, MAEL, SIRPA, GABBR2, ADRA1B, INSYN1, PCDHA3, PDK3, IQSEC3, ZIC5, FSHR, CD3E, DAB2IP, CHSY3, SIDT1, TRPV4, CDKN2A, GDF7, C1QL1, C19orf25, KRT33B, NR1D1, HMX3, CD6, C3orf80, ARHGAP29, COMP, NCR3LG1, TBC1D9, IRX4, ZMYND15, EFEMP1, SPAG8, ATOH1, MEOX2, HS3ST2, SLC8A1, KLK2, ADARB2, ANK3, LRP12, LRRC8C, KCNQ1, OR2K2, BARX2, DACH1, PCDHGA3, PRKG2, RASGEF1A, FAM184B, NPAS3, RTN1, CSMD3, C8A, FAM174B, PCP4, PLPP4, TCEAL3, PAX8, TLL1, ASAP1, ADGRG4, HOXC12, CDH20, GPC4, SH2D2A, SPTA1, S100A12, MSI1, RIPPLY3, SYBU, ATOH8, EPAS1, PDE8B, DRP2, TNR, CNRIP1, HS3ST1, CXCL1, AFAP1L2, VWC2, FZD10, KY, PLA2G7, CR1, SH3RF3, MGAT4D, TCF24, ZPBP2, DMTN, CWH43, CDK6, ALG14, GGTA1, C22orf39, ITPRIPL2, KCNS2, PHOX2B, OBP2B, SH3GL2, ANP32A, MTNR1A, SLPI, C6, WIPF1, GNG2, PLCL1, SSTR2, TRMO, SHISA6, CCDC60, KIT, FRZB, POU3F2, UCHL1, AIFM3, EID1, OR12D2, LPAR1, TRPA1, CTXND1, NR4A3, MEIS2, CLEC3B, CYRIA, MYOCD, LRRN4, DMRT1, RSPO3, C1orf87, RNF128, HCRTR1, USP44, PRRX1, KCTD19, CLRN1, STXBP6, F13A1, DPP6, SERPINB10, CCDC33, KRT14, GXYLT2, HOXC4, MINDY3, LGR5, CD99, SNCB, TTLL9, MKX, GABRQ, COL19A1, CYB561, OBI1, CYFIP2, SIX1, BPIFB4, C8orf34, SULF2, XPNPEP1, BPIFB1, DEFB116, CCDC92, RUNX1, CCBE1, CMPK2, WNK3, LBX1, CASR, DPYSL3, TCHH, PGAP1, ME3, CHRNA7, SCN9A, TNRC6B, LYPD6, SLC4A4, GRIA2, TFAP2E, HTR5A, ARHGAP20, IFNL4, TENM1, EPHB1, LRP1B, PLAC1, ELAVL2, SHISA3, PDE3B, TMED3, LOXL3, SCYL3, IRS2, NEFL, PRKCA, SYT14, ASCL4, MECP2, CLDN16, MPP1, SMAD9, MSRB3, NAP1L2, HMX1, GLUD2, ECRG4, IL13RA2, DHRS3, SIM2, CD300H, H2BW1, PDE1C, GBX1, IRS4, SLC37A2, TMEM216, ADRA1A, NGF, CDC20B, CALCR, SFTPA2, GDNF, CDC73, LRAT, OTOL1, CSAD, XAGE3, OR10C1, PICALM, EHD3, YAF2, NDRG2, FLRT2, CLCA4, IGFBP7, HIVEP2, CFAP299, KRT2, OR2AJ1, CPLX2, ONECUT2, SYT9, CUX2, PCSK2, CYSLTR1, CSMD1, DNAH17, CDH4, TCEAL4, NEUROD4, CCDC73, NAB1, PEAR1, JADE1, HRH1, HTR7, UBE2QL1, PRDM12, CD1E, INTU, ADGRF5, MACIR, GRIK3, GRP, ARL4C, NOS1AP, SQOR, MMP2, GPR65, SHISA9, PHACTR3, NPY2R, PPP1R1A, DUSP22, CALM2, IL24, IL33, TSPOAP1, CARMIL1, COL4A4, CLDN19, BPIFB3, PTGFR, THRB, MICAL2, MYRIP, GLIPR2, PGLYRP4, CEP68, SCP2, IL20RA, PENK, KRT75, SCN2B, ELOVL3, HS6ST2, LIPK, RXRG, OR4M1, RNF150, TBR1, BMP7, CADM4, CD300E, ZEB2, ADCYAP1, HECW2, SOWAHB, KCNK17, DDX52, KRTDAP, IL13RA1, TLR4, DPT, GNAS, NR3C2, FOSL1, ALX4, FOXD1, GHSR, CORO2B, RNF175, TRPC7, GOLGA6C, RHOG, TCEAL6, GAREM1, ANKRD34C, LRRN2, CNR1, BCL2L10, FZD2, RUNX2, TRPC5, JAML, NPS, EML6, RBMXL2, PAX1, TSPAN11, MAL, NLRP6, HPCAL4, RGMB, GALR1, PCGF5, SLC4A10, SLC5A12, SPSB4, NAV2, OR51I1, SIAH2, PODN, ZKSCAN7, COLEC10, RAX, TMEM215, WLS, GZMB, SLC26A9, WNT5A, PEX5L, CNIH3, KCNJ6, SPRY3, EPB41L4A, ACO1, CCR2, YTHDC2, LHX3, EDNRB, GSX2, THY1, EVA1C, MPZL3, TLX1, KCNK9, PIP5K1B, SOWAHA, LRATD1, RPS6KA3, CHRDL1, SLC22A17, FOXL2, TMEM243, IGSF21, RASEF, ARHGAP4, PCDHA11, PCDHB10, PLCXD3, EDC3, FOXF2, ZBTB7C, FOXR2, CBLN4, LEKR1, PLP2, PRDM8, KCNAB1, RSPO2, RTRAF, LRRC53, SULF1, TSHZ2, WFDC3, FREM3, CALCA, SUCLG2, PTP4A2, ILKAP, RYR3, CXCR4, TBX18, MDFIC, HES1, CALCOCO1, NTM, DPP10, LZTFL1, IQCJ, MRGPRX2, NHLH2, COL12A1, PRDM5, BMPR1B, NHSL2, RBBP7, CFAP161, DKK2, BAALC, SPOCK3, GPRIN3, PITX2, SLFN11, TTLL7, TCF7L1, MAMLD1, UBXN8, PGM1, GSC, MSC, TRIM9, AK5, RBAK-RBAKDN, ANKRD33B, TNFAIP8, ATF3, DOK5, NKX3-1, CD8A, GNG8, ALX3, THBS4, SIRAL1, TAFA2, NGFR, HIVEP3, IL18RAP, FBXO32, SCARF2, GFRAL, SLC1A2, KLHL1, DGKD, RNF144A, FARP1, GLI3, C14orf132, TUB, CRYBA2, P3H4, POU2AF2, VSIG1, ZNF521, ADRB2, PRG2, HS3ST4, HPSE2, LELP1, LRRC38, CXCR1, ZNF467, GJA3, ADAMTS18, FFAR4, NPAS2, SMIM9, OR6B2, ARAP2, ACSL5, NID2, ST7, RETREG1, GAS2, TENM4, EDN3, ELF4, KCNA5, SMG6, KISS1, TENM2, MTMR1, SLC6A11, SLC6A5, TCEAL5, MPZL2, ADCYAP1R1, KCNJ9, AKAP9, PCDHB11, RIPOR2, PHOX2A, PLCL2, MACROH2A2, TSPAN15, GPR88, SNCA, C10orf53, ACTN1, TEKT1, ILDR2, TNC, MAPRE3, SSUH2, AARD, PSMB9, CALHM6, NRG2, PRRG4, TNIK, GBX2, SKOR1, CTTNBP2, OR9A2, SRSF12, INHBB, CITED1, CIZ1, BICC1, NBPF1, CD38, PFKFB1, ARHGEF6, TCF4, SLC30A3, DCLK2, LHX4, ID3, EGR2, PADI2, LHFPL6, OSBPL3, CD40, COL4A6, GABRA2, NPHS2, STUM, SNTG2, ARID5A, SBSPON, BSX, PCDH20, MSL3, CPM, MAS1, SSTR1, EMC6, CLEC4F, ROBO4, KCNK10, ORAI2, DUSP15, FAM89A, TBXT, CD1C, LRRC3B, HCN4, APOB, DCAF12L1, MEGF11, TEX13D, BMX, MAFB, GRIK1, EVX1, SERPINE2, VDR, IVL, WWC3, BCL2, PDX1, DTNA, CAPN2, OR5P3, PITX1, KIF5B, COL25A1, LMO1, TENM3, PAQR9, SEMG1, ITPRID2, HJV, ROPN1, COL9A2, SV2B, UNC5C, PPP2R2B, PWWP3B, NELL2, OGFRL1, CER1, SORD, FOXD3, GLB1L3, TAL1, ABCG4, BMP8A, WFDC6, CNPY1, WNT3A, TMEM26, ALKAL1, NKX2-2, NEUROD2, CRHBP, CCNYL1, ROBO3, HEPACAM2, CD34, HOXA3, BMERB1, CABS1, DCAF5, RBFOX3, PTHLH, AKR1B15, ZHX2, SLC8A3, ZIC1, KRTAP7-1, C1QL2, NXNL1, IFNL3, HLF, CAPN6, SCGN, SOX6, C1orf198, NCKAP5, CHRM3, ENTREP1, UCP1, KCNH7, PCDHGC5, TCEAL2, APLN, C5, SCRG1, ULBP2, CDX4, ARHGAP36, SHISA8, NKX6-1, B3GAT1, PRDM13, LIPM, VWA2, MNX1, SPRR1A, DHH, TAFA1, PDGFRA, TMEM252, CYP19A1, LPL, CNTN5, CHRM2, SERTM1, ACVR1C, FAM181B, GREM1, PAX5, DNER, KRT73, CLVS2, EPHA6, PLAGL1, RERG, SP9, CSMD2, NPY1R, GPR83, NLGN4X, CCDC185, MAST4, CSK, GUCY1A2, SLITRK5, NPY5R, NEUROG2, TNFRSF11A, NXPH4, KALRN, ANKRD34B, UBE2J1, CBX8, ZCCHC18, ST6GALNAC5, OR51B2, GATA6, CERKL, CPED1, IRX5, EVA1A, BRINP3, CDX2, HSPA12A, TMEM106C, OR4K5, DAB1, RNF220, GAST, TJP1, ANKRD1, ZEB1, VASP, MYEF2, SORCS1, OR10H2, PAM, ZNF460, FUOM, ASPNAT, EYA4, SKAP1, PTGIR, GRB14, SEMG2, PHACTR1, FEZF1, MYORG, XPNPEP2, ARHGEF7, ARHGEF28, OR6N2, WDR72, PRRT4, GALNT16, IRF5, OR51B5, ARFGEF3, TBC1D4, ANO1, RND3, CLIC6, CDC42EP3, ARSJ, CDH22, GPR6, CYP2J2, DLX4, PCDH15, PDE1A, HMSD, PABIR1, MEX3A, KLHL14, TBC1D1, RASSF5, DPYS, NRP2, WIF1, LEF1, TIPE3, GUCY1A1, RARA, HDAC9, SSR3, TLR2, NOL4, EDNRA, RAB28, DOCK11, SHOX2, PLD5, SDR42E1, OR4K1, TLX2, PLXNA4, ANKRD6, SLC5A8, DCHS1, CD47, CDYL2, EBF2, TMEM150B, PLEKHG1, PRR9, FAS, FAM131B, DNM3, CNTNAP1, QRFPR, NPY, KRT8, FGF16, DACH2, SERTAD4, MAP3K5, CD1B, SLC14A2, SPRED1, HLA-DOB, FIBIN, INSC, SRPX2, LURAP1L, IER5, FOXO1, TRHDE, SLC12A5, IL22RA1, HTRA4, HNF1A, PLA2G4D, TBX1, RGS7BP, FRMPD4, TNFSF8, CAV3, PTCHD4, AMOTL1, BARHL2, PLCXD2, PDE3A, KCNK2, PAX6, FRMD5, FAM43B, ANKRD7, EMILIN1, BMP3, KL, C11orf87, ASTN2, GJB2, LMNA, ST8SIA3, SPRR4, PRICKLE1, GUCY2F, RALY, OR10H3, PCLAF, COL2A1, DUSP4, MTAP, PTF1A, ESX1, MAP3K13, COL4A1, ZDHHC14, OTX1, EFNA5, SAMD11, SPAG6, MLLT3, STOX2, FOXI2, TNFRSF10D, ZFHX3, RAI1, TNMD, CLEC4E, ZNF804B, ESRRB, CRTAC1, CYP8B1, ZNF804A, NPAS4, OR4Q3, ERICH3, SLC7A14, BCOR, KCNC1, C4orf54, CACNG5, MOBP, MC3R, TTPA, CHP2, TRIM67, RAB33A, LGALS14, ASIP, SLC9A2, KRT18, KRT27, ZFP64, MAGEA1, HTR1A, FOXD4, S100A16, ERG, SLIT3, TEKTL1, OR10AD1, CBFA2T2, MAPK4, CBX4, GCNT4, ANOS1, SERPINB8, WNT2B, ABCB5, CACNA1S, TRIM36, ABCB1, PRKD1, SOX11, UNC5D, LRRK1, MARCKS, ZNF853, FOXQ1, OR52H1, TTN, NEGR1, SLC17A6, KLHL35, GNA14, CAMK2B, TGFA, DGAT2, BCORL1, DCHS2, CARS1, MPPED2, GRIN2A, IRX6, EPHB6, VGLL3, STON1-GTF2A1L, TSPYL5, GHR, CPVL, ART4, NTRK2, SYTL3, RAB31, SIGLEC6, SCN4B, SMC3, COL13A1, GPR26, VGLL2, CTSZ, DEFB118, PRKCB, GSC2, SFRP2, FUT9, LYSMD2, SHOX, TSPAN17, DIPK1C, ALDH1A3, GRM1, EEPD1, GDF6, GLP1R, CHRNA2, OPRM1, LILRA1, ADGRB3, CYP26C1, NTAQ1, ODF2L, HLCS, EBF3, NTF4, PRR5L, SLC27A2, ZNF322, HTR6, CALN1, FGB, ETV4, FLT3, SCTR, MFSD12, PRKAG2, SYT6, OR1J2, TFAP2D, WNT8B, NRP1, PLXNC1, TBX2, ADAMTS10, MLYCD, MBNL2, PAK5, MECOM, METTL24, PELI2, KCNH3, RIMS1, TBX4, TMEM123, ARPP21, TRABD2A, ICAM5, OR6Y1, ZNF385A, ADAM22, HOXA2, PRDM2, ITPKB, SIGLEC15, SLC11A1, TBC1D21, SEPTIN7, SLC40A1, ATP5F1E, MALL, GATA2, PHOSPHO1, KCNJ3, KCTD8, KCNIP1, NKAIN2, PIK3R1, ZNF543, TMEM65, TMEM178B, TSHR, CEBPE, DPYD, IGF2R, MYF5, SLC60A1, POLR2M, HOXC9, SPON1, RIPK3, RPL7L1, PDZD8, POU4F3, COL9A1, FJX1, MMP15, NKX1-1, TAF1L, ATP1B4, SIK2, KRTAP4-2, NLGN1, BHLHE41, BMPER, FOXB2, DHRS9, CLK4, DLG2, PFN3, SEMA5B, DEPDC7, RARB, GALNT14, OR56A1, SLC17A8, SMIM17, AVPR1A, SIX6, PSMB8, TUNAR, PTH2R, SLC9A3, DLX1, LONRF2, HGF, PCDHAC1, SLFN12L, PTPN5, PRDM6, ABRA, TGFBI, OR4K3, PAX3, FLI1, SAMD4A, SLC10A4, ETV7, SP6, SLFN13, CD1D, CCNI2, PCDHA7, HOXA1, KPRP, FRMPD3, NR4A1, CDH2, BPIFA3, SLC24A4, OR4D11, HDGFL1, ZNF536, SLC26A4, GSR, SLC16A11, FGR, AQP5, ALOX15, CASP7, NRXN1, NALCN, KRTAP3-1, JADE3, SPATA9, ETNPPL, KCNJ2, SLC39A8, ROBO1, CNKSR2, ZDHHC2, SLC9A5, SNAP91, NTNG2, CDKN2C, MAP2K3, CMA1, MLNR, SLC6A12, PPP1R14C, MCTP1, SATB1, PPFIA2, APBA1, ZFYVE28, DEFB115, SLC1A4, ARHGAP6, PRPH, ETFA, TMEM132D, THBD, CCSER1, CPE, VWCE, SVEP1, NOVA1, SLC35F3, ASTN1, SPRED2, LPP, PRR18, MOS, PCDHA13, OXTR, GUCY2D, SLC24A2, NELL1, OR4D2, GRIA3, PDE4D, CSNK2A3, CDH11, HABP2, NID1, POPDC1, FAM111A, CTSH, EIF2S2, C2CD4A, GREB1L, DGKG, EPB41L3, SPX, FGF12, RIC3, NLGN3, KCNC2, MATN4, SLIT2, DEFB119, ANPEP, PTPRR, GIMAP5, MAP6, C6orf141, ANO4, PHLDB2, TRIL, TMEM158, IGSF10, DNAAF6, SLCO4A1, ACSS1, SASH3, C1QTNF5, CACHD1, LHFPL3, CACNA1C, GPR173, TMEM255A, OR56A4, CMTM5, NKX2-6, CDH18, GPR101, MLANA, CADM3, PCDH10, SPTSSB, OR4N2, TLCD4-RWDD3, OR9A4, RBM24, PTGER2, DYNLRB2, DLGAP1, CCDC15, PTX3, DEFB129, MYO10, KCNA1, CCDC175, PRKG1, CALB2, PDE10A, OXGR1, NTRK3, TAFA4, DBX2, NR0B1, MBOAT2, ADRB1, LPAR3, GRAMD1B, GARIN6, ZNF518B, STOX1, DCC, CARTPT, CACNA1D, TMEM200A, DMD, TRPM8, SHC3, ANP32B, OR52B2, IGSF9, BTBD16, SRPX, SHH, ANKRD66, C1orf94, RGS17, ARNT2, EMX1, OR6K6, NRSN1, FOXE1, TMEM163, FHOD3, GSN, GATA4, VSTM4, EPDR1, APOC3, ITGA4, CYB5R2, GABRA5, OPHN1, FBN2, CYP2R1, FBP1, CTAGE1, CBLN1, PRMT8, HOATZ, LIMCH1, APCDD1L, CA7, SKOR2, OR4D1, EPHA2, KCND3, RBP4, KCNB2, FAM9A, GAGE10, VWA5A, SLC24A3, PALMD, NKRF, PTPRZ1, BRS3, IRX3, SERF2, CLIC5, TLE2, TBXAS1, FOXC2, IL7, LHX9, MLPH, PHACTR2, GFRA2, GFRA1, WDR19, HOOK1, PCDHB14, PTPRT, PMAIP1, TBX5, CYP26B1, CRYBG3, APH1B, MCC, ENTPD7, NR2F1, FST, MACROH2A1, PAX4, KCTD12, CHL1, TMSB15A, EFNB1, DBX1, SCML2, MYO18A, TRPM3, ESR1, KIF5C, TMEM185A, COLGALT2, PTPRD, ZCCHC3, IZUMO1R, DOCK10, KIRREL3, TMEM218, DGKK, ZCCHC12, SOX1, DGUOK, SMOC2, PYGO1, SHE, STMN4, FAM163A, SUN2, CREB5, CFHR4, TRAF5, PCED1B, FNDC1, MGAT3, SEZ6L, CYP4F3, ESRRG, NEFM, CPNE5, RIPPLY2, DUSP5, SLC44A5, NKX2-5, SIX2, GLIS1, TSPAN7, CADM1, KANK4, P2RX4, LHX5, RGS20, NRGN, ABTB3, CACNA1E, MDGA2, SLC6A2, SGCZ, CCNJL, CADPS2, BOLL, SLC5A7, CT47A3, RTL9, PPP4R4, DEFB121, PGR, TSPAN8, PDZRN4, NRG1, MSI2, SNCAIP, NT5E, OR14J1, MTCL3, CLXN, MOXD1, TMEM132B, CDX1, TCF21, RFTN1, STAMBPL1, OTOG, ANKS1B, FOXE3, TACC2, SLC1A1, EGLN1, ATL1, EML5, NXPH2, WNT7A, LAMA3, SLC38A4, OR10R2, IFTAP, ZNF746, SETD7, VWA5B2, GRID1, KLHL32, ORAI3, MARCOL, KLHL15, RAI2, HEMGN, HAP1, SV2C, EGFL6, ST8SIA1, ABHD11, RFX4, WNT11, OLIG2, OLFML1, LYPD6B, NRN1, CA10, ETV5, PTPRB, ZBTB20, MORC4, ZFPM2, C1orf21, TKTL1, COL8A1, GJB6, DKK1, ATRNL1, NEURL1, MYLIP, ELOVL2, SACK1F, PCDHB7, ALDOB, STEAP2, OR10G6, AGAP2, RUBCNL, PFKFB3, SYTL2, SNRPB2, SLC46A1, ACTA1, BLID, TREM1, PDE4B, SLITRK3, PIP4P2, KLHL34, HEXB, OPCML, GJC3, AR, DHX36, ASXL1, PREX1, WNT10A, CCDC177, GABRA4, HECW1, NFIC, PARM1, CNTN1, CLSTN2, NPR2, MSX1, FGF5, XKR6, ALMS1, VAT1L, HTR4, PCDHB1, COL5A2, CRACDL, MAP7, MUC12, LMO2, SEPTIN9, OLFML2B, A4GNT, LYPD1, NCR2, CRMP1, SOCS3, IGFBP3, UHRF2, LRRTM1, DGKI, CBLN2, ANTXR1, OVCH2, BMAL2, GALR2, ZFHX4, PCDH1, BMP6, FREM2, PTPRG, OR1I1, NFATC2, KRTAP9-9, VSX2, KIAA1614, GPR149, SLC6A4, DUOXA1, OSTM1, CD14, NPR3, MSX2, GRIN2B, PCDHAC2, BCAN, IL15, CLGN, KCNJ10, CFL2, IGF2, FMN2, FCAR, SLC38A1, IGDCC4, STAC, DKK3, SMCP, NALF2, CACNB2, CFTR, TET2, ARID3C, CENPVL3, NDNF, HELT, GLTP, SIM1, FZD1, BBOX1, PHF24, RPGR, DIO3, MITF, FAM110C, EOMES, CCN3, RELN, C1QL4, GMPR, PPFIBP2, HHEX, CDK14, VRK2, GLRX2, OXR1, FLT1, ABCB4, SCOC, DCDC2C, LTK, OLIG3, TMEM229A, RTL3, GPR50, VIM, MCF2L2, NR2E1, OR2W1, CHRDL2, KRT10, TYW2, NEUROG3, PLEKHG3, MCHR2, PCDH19, SIGLEC7, CXCL5, OTP, AKAIN1, LETM1, NR6A1, CYB5A, FRMD4B, FAM237A, TMEM132C, CACNA1G, PRTG, STX11, NOG, GATA3, IMPDH1, BANK1, PTPRE, PCDHGA5, E2F8, FAM24A, SLC22A3, NWD2, MTHFD2L, GLIS3, FAT3, RIPK4, DTNBP1, KCNJ5, TBL2, HAND1, HBD, PEAK1, SHC4, DOK7, CHAT, GSX1, OR7A10, CDH23, CLN5, KITLG, CH25H, ATOH7, FHL1, TMEM178A, CAMK4, P3R3URF, HTRA1, TNF, KHDRBS2, CASP14, KRTAP3-2, COMMD7, C11orf96, HCK, GPR150, RNASE3, ABCC8, NECTIN3, CRLF1, FBLN2, TRPC4, ADAMTS8, MAN1A1, PIGH, OR52K1, MYH4, SALL1, SOD3, RHOJ, RTN4RL1, SRD5A2, FIGLA, ONECUT3, FBN1, HMGA2, CNTN3, SLC32A1, PHLDB1, ZNF385B, P2RY1, HOXB6, PGAM4, KCNMA1, CXorf58, MCIDAS, CFAP69, KRT81, HIC1, SH3RF2, SLC35D3, SDR16C5, ZIC4, NR1H4, GPR37, CDH6, ADCY5, TMEM212, HOXA7, PTGER4, GPR139, PCDHA10, EVA1B, TCHP, KRT1, VWC2L, NRXN3, ACAN, MIEF1, RSPO1, SLC16A7, ISLR2, RNF145, PLCH1, PLEKHS1, NTF3, MCOLN2, SLC7A2, MYH11, ALKBH3, MST1R, ERVV-1, CCND2, MYO16, RPF1, FRMD3, RLN2, FEZF2, GLYATL1, PROX1, TTBK1, SOX17, CAST, PAX9, MFSD6, UTRN, FGF10, MYH7, GCG, CDC42EP1, TSC22D3, KCNIP4, ZAR1, GRM8, NETO1, SOX7, THSD7B, TM9SF4, TBX20, ICA1, GALNT13, SUSD4, KRT7, DCLK1, MBNL3, PTPN3, S100A9, TFAP2A, ANKRD44, KLF12, ONECUT1, FOXP2, AGAP3, ALK, MCOLN3, B3GAT2, KCTD16, DGKH, OLIG1, NR2C2AP, AMELX, ARRDC4, DCD, FOXL1, INSIG2, ANO3, HHIP, CSH1, EFCC1, KRTAP15-1, ZDHHC22, CTXN2, ST6GAL2, ERAP1, UBD, PAX7, TP63, FGFR1, SYN2, SYNDIG1, CWF19L2, LMX1A, AMTN, C1QL3, LHX6, ADCY6, PSD2, LHFPL1, IRX1, CDH7, VSTM2B, TSHZ3, CNGA3, KLHL6, IL36R, HUNK, S100A3, SUSD5, BOC, UNCX, NEUROD1, MRPS15, DNAJC6, ZNF595, SUN5, AMPH, SIRPB2, CEACAM18, FBXO15, SGIP1, BPIFA2, DLEU7, TMEM114, SLC19A2, PTGDR, KIF1A, DMRTA2, TACR1, DOK6, LRRC58, HLX, LPIN3, LRRFIP1, C1QC, CRYBG1, COL14A1, OTOP1, SLC6A17, SELP, FOXB1, SYT16, ADAMTS19, MINAR1, SMOC1, VIPR2, TMEM139, MED12, A1CF, FER1L6, CCDC198, TBC1D30, GFI1, SLFN12, OR52D1, CDH12, VSX1, IL26, CEP126, ZBTB16, SLC9A7, TGFB2, FAM135B, FAM120B, TRAPPC3, TRPC3, CALCB, FOXG1, SEZ6, FGF14, NPR1, TPH1, IL19, STXBP5L, ARX, OR6S1, THSD7A, SEMA5A, ZNF777, VGF, VAV3, HNF1B, PTAFR, ACTN2, IL15RA, LIPG, EYA2, PLEKHA6, TCP11L1, IL1RAPL2, WNT2, PAK3, APOBEC1, B3GNT5, MAGIX, TSLP, CYP24A1, ALPK3, CT55, THPO, FOXA1, NEUROD6, ACE, SLC6A1, CEP295, NPTX1, KIAA1549L, ZNF440, VEGFC, D2HGDH, CDH8, SNX12, LEMD3, GATA1, CRB1, AHCY, ASZ1, GRM5, MET, RAB9B, DYSF, PALM2AKAP2, ASCL2, ERICH4, CHEK2, TMEM47, RTL5, FGF9, IKZF1, PLPPR1, CNTFR, NR2F2, PLPPR4, RAB14, WDR64, NKX2-4, ARHGAP9, F8, PIEZO2, LAMA4, SLC36A2, ACRV1, TCAF1, CXCL8, TMEFF2, EGFR, MDGA1, MACF1, SLC6A15, LGALS13, VAMP8, DLX6, KRTAP17-1, KIAA1217, FGF3, PCDH17, SOX9, SPATS2L, PRKAA2, LRRN1, GRM7, DCDC1, GABRG3, EGR3, HOMEZ, NKX2-8, HOXD11, STK32A, WNT6, SEPTIN8, SDC2, SSPN, CCDC86, ZNF341, TAC1, CSRP3, B3GALNT1, NPTXR, DYNC1I1, SLC30A4, LAYN, INSRR, GCGR, KCNA2, BCAT2, THBS1, TRIM2, PDGFB, WFDC2, PLEKHA7, L3MBTL4, POLA1, GORAB, PIGM, FAM131C, CLC, INPP4B, ROBO2, ZNF648, SALL3, TLX3, PCDH7, SFXN3, GATM, RBMX2, SLC34A2, LSAMP, GNPDA2, ITGA8, ADRA1D, ANKRD63, NTN1, VPREB1, SLC35F4, ZNF671, ISL2, DMKN, ELOVL7, FOXP4, TXNIP, TMEM233, C20orf203, KCTD1, MAL2, SH3KBP1, HSD17B14, ZRANB2, ADCY8, ADAMTSL3, CD44, ATP11B, CNTN4, ARV1, COL6A5, JPH1, SOCS2
